Paper: PMC5324117
Source: Rummagene, which extracts columns of genes from supplementary tables. Genes are given as human symbols even where the study used another organism, and not in the table's order.

Column: srep43166-s2.xls-Suppl_Table_13-Unnamed_4
Caption: Supplementary Tables
Genes (323): A4GNT ABCA5 ABRA ACADVL ACTA1 ACTN2 ACVR2B ADCY2 ADORA1 ADSL AGO4 AHSA1 AK1 AMOT AMPD1 ANK1 ANKRD1 ANO5 ARAF ARK2N ARMC8 ART1 ASB11 ASB2 ASB4 ASB5 ATF3 ATF4 ATG4D ATP1B4 ATP2A1 AVIL BAG3 BCL6 BIN1 C19orf47 C1orf21 CA3 CACNA2D1 CACNB1 CACNG1 CACNG6 CAPN6 CARNS1 CASQ1 CATSPER4 CBFA2T3 CCNG1 CDC37L1 CEP19 CHCHD3 CHURC1 CKM CKMT2 CLDN7 CLEC3A CLPS CMYA5 CNKSR1 COPS5 COQ8A COQ9 COX5A COX6A2 CRAT CRYAB CSDE1 CSF3 CTRB2 CTRC CYB5R1 CYCS DDIT4L DENND4B DES DLD DNAJB4 DNAJB5 DNAJC7 DOK5 DRD2 DTNA DUSP26 DUSP3 DYRK1B E2F6 EEF2K EGLN1 EIF1 EIF1AX EIF3J EIF4A2 ELOC EML1 ENO3 ENTREP1 EPM2A FAABTP FAM174A FAM47E-STBD1 FAM78A FBP2 FBXL4 FBXO4 FHL3 FHOD1 FLNC FNTB FXR1 FXR2 GABARAP GANC GAPDH GMPR GPA33 GPATCH4 GPD1 GYG1 GYPC GZMM HBEGF HCCS HECA HIPK3 HOMER1 HOMER3 HR HRC HSPB1 HSPB3 HSPB8 HYPK IDH2 IDH3A IDH3B IFRD1 IPO7 IQCJ-SCHIP1 JPH1 KIF1C KLHL3 KPNA3 KY LBX1 LDHA LIN37 LMCD1 LPAR2 LRRC2 LRRFIP2 MACROD1 MBD3 MBNL1 MEF2A MEF2D MLXIP MRPL32 MRPL48 MRPS5 MSS51 MSTN MYBPC2 MYF6 MYH2 MYL1 MYL11 MYOD1 MYOM1 MYOZ1 NDUFA5 NDUFV2 NEURL1 NOLC1 NPPC NT5C2 NTF4 NTMT2 NUDT4 ORAI1 P2RY1 PABPC4 PACSIN3 PAIP1 PAIP2 PBDC1 PDE4D PDK4 PDLIM3 PDZRN3 PFDN4 PFKM PGAM2 PGK1 PGM1 PGP PHKB PHKG1 PIK3R1 PKIA PKM PLCD4 PLIN2 PLN POPDC3 PPP1R14C PPP1R3G PPP3CB PPTC7 PRKAA2 PRKAB2 PRKACA PSMA3 PSMD1 PSMD11 PSTPIP2 PTP4A2 PTPN4 PTRH2 PYGM RABEP2 RABGGTB RAD23A RAD23B RAMP1 RAPGEF1 RBM24 RBM38 RBM8A RCSD1 RET RFX7 RHOQ RIPPLY1 RMND5A RNF13 RORA RTN4 RWDD1 RXRG RYR1 SAR1B SAV1 SCN4B SETD7 SGCA SH3BGR SHISA2 SIX1 SIX4 SLC25A25 SLC25A4 SLC8A3 SLMAP SMARCD3 SMIM11 SMIM8 SMPX SMTNL2 SMYD2 SORBS1 SP2 SPOPL SPSB2 SPSB4 SPTB SRF SRPK3 SSPN STAC3 STIMATE SUCLA2 SUMF2 SUSD1 SVIL SYNPO2 TAB2 TACC2 TAF9B TCAP TEAD4 TESK1 TFRC TMEM143 TMEM182 TMEM38A TMEM38B TMOD1 TMOD4 TNFRSF11B TNNC1 TNNC2 TNNI1 TNNT1 TP63 TPI1 TPM2 TPRKB TRIM55 TSTD2 UBALD1 UBALD2 UBAP2 UBE2D2 UBE2D4 UBE2G1 UBE3A UNC45B USP13 USP2 USP24 USP25 VDAC1 WHAMM XIRP1 XIRP2 XK YBX3 ZFAND5 ZIC1 ZIC4 ZNF142 ZNF641 ZYG11B
